Gene lists read by software from the paper's tables and supplementary files (Rummagene). Names were converted to human gene symbols, whatever the organism studied; row order is not kept.

Genes (707): JPT1 CDKN1A TMEM33 EIF3E NDUFA3 MED4 ZNF644 CITED2 NOP58 RPS28 PDIA6 KLRC1 PFN1 AP3M2 PSMB9 MRPS34 INTS6 UBE2S EOMES SRSF7 S100A11 AIF1 HNRNPAB NUFIP2 CDK17 OSER1 SATB1 PPP3CC FOXP1 BBC3 MYL12A EVL IKZF3 MRPS6 DNAJA1 RPS25 UBE2A TAF1D ARL6IP1 H1-10 ZCCHC10 ELOVL5 MARCKSL1 VAMP8 MYO1G THEM4 RPS21 H1-0 HSPA6 TMEM70 PITPNC1 TNFRSF4 CLIC3 CST7 ZNF10 RPS9 VIM CD27 JMJD1C RPL15 PIM1 CYSLTR1 CDKN2AIP BUB3 MTCH1 DNAJB6 PRKCA RABAC1 AMD1 TOB1 NT5C3A RPL10A PCNA CCNG2 CPNE7 F2R BTG1 NDUFA12 STAT1 PHKG1 SPSB2 BRD2 HLA-DPB1 GTF2B ANKRD11 GZMA ARIH1 ABCB1 TTPAL IL4I1 SCAND1 TMEM14C H2AJ ERN1 KPNA2 CKS2 STAT4 PLAC8 HLA-DPA1 CD3D STMN3 FABP5 ARRDC2 AP1G2 TMEM123 HLA-DRB1 TUBB2A PLEK TUBA1C MDP1 IER5 RPL35 RPS16 RGS10 TBPL1 NOP53 SPINT2 CSKMT ZFP36 RPL27 CANX NDUFC2 DRC9 EMP3 DDIT4 PEX3 H4C3 NR4A2 SGK1 EIF1 SRSF2 IL2RB RUNX3 NKG7 NUDT4 FKBP11 ATF3 NASP DYNLL1 ARID5A KLF6 CLEC2B RPL13 DUSP5 B4GALT1 CNOT4 FYB1 SYTL3 POT1 NAMPT LTB NFKB1 MCOLN2 HSPA8 NOP56 SAMD3 ZNF428 WDR83OS NANS KLF7 CREM PBXIP1 EVI2A MAGED2 OAT SAFB2 PAFAH1B1 RPL22L1 DCXR FYN DYNLT3 BHLHE40 EGLN2 RGS3 GNLY RICTOR RSL1D1 TNIP2 CTSC RPS27 IFITM2 UBE2N RPL30 CD63 EIF1AY LAX1 RPL31 CMC2 ITGB2 MT1F LACTB RARA RALY ARL14EP KLHL36 TBCD LAP3 RPL4 GPBP1 CHURC1 CBX6 TAX1BP1 EIF4A2 ICAM1 ATP1B3 PLAAT4 CXCR3 PPP1R2 CYP20A1 PPP1R10 RPS8 CD8B UBC ALOX5AP H2AC25 RPL29 TRIM27 FAM174C HLA-DQB1 MSMO1 NCDN AGPAT1 FNBP1 NEU1 H2AZ1 HSPD1 GNG2 MT1E GOSR2 TSHZ2 PTP4A1 RNASET2 DRAP1 IRF9 YPEL5 MAP1LC3A ANXA2 PTTG1 ADTRP ETF1 GPR183 IL7R S100A4 TIMP1 S100A6 STARD3NL FUS JAKMIP1 FZR1 SUSD3 C6orf62 RPLP2 TRIM13 PYHIN1 ZFAND2A ABHD14A KLRB1 TANK ARID4B PAN3 RPL23A TPRKB PNPLA8 PPM1K TLE5 APH1A CDKN1B HLA-DQA1 SRRT TERF1 TBC1D10C ACTN1 DBF4 LUC7L TMA7 SLFN5 GPR171 GADD45B IFITM1 RPS20 CMTM7 H2BC21 GADD45A TMEM50A REL CSDE1 GSTP1 UBE2D1 PIK3AP1 ATG10 RPS27L CD83 IER3 CD52 BIRC3 RORA STMN1 YAF2 ZEB2 CD7 GLRX5 APOL2 CYSTM1 SLA2 FOSB HSP90AB1 GLS RPS27A RPS15 NUP54 STX11 CDC42EP3 CCL5 C12orf75 SUB1 SOCS1 HSPH1 LYAR ZNF331 DDX39A DUSP1 OASL CALM2 RGS1 RPS12 MYL12B NUCB2 TECR GZMH HLA-DRB5 RPL38 GADD45G JUNB DDX46 SLC38A2 SLC25A6 CXCR6 FTL SSR3 H1-2 GIMAP7 MAT2A METTL23 SLC20A1 ID2 PLK3 PMAIP1 RPS18 PABPC1 HNRNPC PSIP1 CYTIP YWHAB IDI1 ABI3 DTYMK HIF1A FAM53C TSPO CCDC174 ARAP2 NCOR2 PDCD4 ITM2A VDAC1 JAK1 HILPDA CD69 CD3G EEF1B2 EEF1G UBAP1 GABARAPL2 GSPT1 TGS1 IL23A RPL17 RPL18A LSP1 RPL19 ARLN RPL37 HSPA1B PPDPF RAP1B DDIT3 PSMB6 ARRDC3 TOB2 ENO1 VAMP5 CDK12 CALM1 SOCS3 SKIL TCF7 PTMS GOLGB1 EIF4A1 BST2 TGFB1 HMGN2 ARF4 NEK7 KRTCAP2 PRDX5 HNRNPM ARHGDIB EIF4G2 JUN ATP2A3 AOAH HNRNPH1 IDH2 KLF2 BLOC1S5 HSPA5 ZC3H12A PIM3 SMARCA5 IL10RA EIF5 SLBP BEX3 MTRFR SLC2A3 LRRC8C HSP90AA1 HLA-DRA RPL21 H2AX IFI6 RGS16 AZIN1 GZMB SUN1 RPS14 MRPS16 PSENEN MYL6 DERL2 TXNL1 CKLF COTL1 RELB HSPA1A PPP1CA ANP32E MYLIP CCL4 GUK1 SFPQ PCBP1 CBR3 PLEKHA1 PSME2 HCST TUBA1B RBMX RPS17 BTG2 EIF2A ISG15 CADM1 UBB NDE1 HELZ MYO1F SQSTM1 FEZ1 PHLDA1 FOS ZNF146 DENND2D GCHFR MT1M FBXL3 PRKCH RABGGTB NDUFS7 YBX3 APIP PPP1R15A SERTAD1 RBM38 MT1X PPA1 NUCLEOLIN RPS4Y1 CTSS POLR2A RASA3 ZFAND5 SLC25A33 RPS13 RPS2 SLTM HOOK2 TMSB10 JAML ATXN1 RPA2 TTC39C KLF10 CHIC2 NPM1 DNAJB9 CRNKL1 DUSP4 TAGAP UBE2D3 RPS10 PPP4R3A GYPC CD96 MT1H RGS2 CNBP DPM1 MAL RNF114 TRABD2A PTMA LMO4 TOP1 ADRB2 RSRP1 RPS5 XCL2 TRAPPC2L CD8A LUZP1 CSRNP1 RPL3 RALA PLEKHB1 PTPRC SLC1A5 INSIG1 IER2 ARPC1B DDAH2 CD40LG PHPT1 AREG RPL11 BAX MRPL24 KLRC2 RPS3A RNF166 LUC7L3 HEXIM1 RPL26 RHOG RPS6 NFAT5 DKK3 TIFA LSM5 GZMM RGCC PRP4K PRF1 RPL9 CIMAP1B PPIB TMEM160 TNFRSF18 MTHFD2 SHISA5 CTSW MT1G U2SURP CYBA SLC25A4 CCL20 AKT1S1 PITHD1 TLE3 NFKBIA SAT1 H3-3B SRSF3 HPGD LEF1 SELL MTFP1 PTGER4 NOP14 ESCO1 SLX9 TLE4 HERPUD1 MAP3K8 CLTB TUBA4A SAP18 ABHD3 BUD31 RPL39 MYADM SOD2 EIF4A3 RIC3 PKM CORO1A OSBPL10 LMNA PBX4 RPL22 HSPA9 ATF4 TRAT1 RPL7 PLAAT3 LDHB WSB1 CCDC12 TIGIT YTHDF2 BAZ1A DDX5 SERPINB9 ARPC5 PERP CCR7 MGST3 IFNG TUBB4B IFRD1 BCL2A1 POP4 MT2A TBC1D15 ADK C1orf56 ACTB DBI LITAF RPS23 PIK3IP1 FBLN5 LY96 HSPE1 DNAJC3 SH3BGRL3 SH2D1A RPS26 ATP5MC1 GNL3 CEBPZ NABP1 TRPC4AP USP8 BMAL1 IQGAP2 STK17A P2RX5 PTPRE LAG3 RPL32 LCK CASP3 FAM241A YPEL3 NDUFV2 SPTAN1 ZNF296 MBP BLOC1S1 SESN2 LYST SOD1 FTH1 ESR2 MXD4 IRF1 PNRC1 OAS1 CALM3 RIOK1 CD74 HBP1 CCL3 LBH RPL34 RPL23 ZC3H7A MYC PRR13 STAU1 H2AC6 TNFRSF9 DNAJB1 TMEM39A BATF RRBP1 GLUL TNFSF10 HLA-DMA GZMK RSRC2 CMC1 PPIL4 CD55 LY6E
Column: CTM2-12-e800-s003.xlsx-sheet1-allmarkers_gene
Caption: Mateiral_S3A  Click here for additional data file

Paper: PMC8989380
